Gene lists read by software from the paper's tables and supplementary files (Rummagene). Names were converted to human gene symbols, whatever the organism studied; row order is not kept.

Genes (5): GPANK1, DST, BAG6, PRB3, C6orf47
Column: nihms-1882520.nxml--Groups
Caption: concentrations from 1 to 100 mg·kg−1 in agar media under five treatments (shown in **Table 1**)  BPA and TiO2-NPs concentrations in experimental treatments and controlBPAG1G2G3G4G5Control

Paper: PMC10056881
